Paper: PMC9136399
Source: Rummagene, which extracts columns of genes from supplementary tables. Genes are given as human symbols even where the study used another organism, and not in the table's order.

Column: fimmu-13-866087.nxml--Clinical_Name
Caption: dysfunctional aaRSs that lead to a variety of multi-organ, neuronal, and metabolic disorders ( **Table 4**)  Mutations in genes encoding mitochondrial or cytosolic aaRSs and associated disorders (8)DARSEARS/EPRSLARSMARSPARSSARSRARSCARSVARS
Genes (11): VARS1, DARS1, CARS1, NARS1, LARS1, IARS1, RARS1, TARS1, YARS1, WARS1, AARS1

Column: fimmu-13-866087.nxml--HGNC_name
Genes (5): LARS1, VARS1, RARS1, CARS1, DARS1
